Paper: PMC8196188
Gene lists read by software from the paper's tables and supplementary files (Rummagene). Names were converted to human gene symbols, whatever the organism studied; row order is not kept.

Column: 41598_2021_91468_MOESM1_ESM.docx-1-Gene
Caption: Supplementary Information
Genes (5): CD44 ITGB1 TFRC THY1 NT5E
